Paper: PMC11700645
Source: Rummagene, which extracts columns of genes from supplementary tables. Genes are given as human symbols even where the study used another organism, and not in the table's order.

Column: mmc1.pdf-0-gene
Genes (5): CD80, CD86, GAPDH, IL10, IL6
